Source: Rummagene, which extracts columns of genes from supplementary tables. Genes are given as human symbols even where the study used another organism, and not in the table's order.

Genes (25): AKR1C3 BACH2 BMP1 CACNB1 CCL3 CD24 E2F8 ENPP5 F2RL1 IL11RA KCNJ16 LTBP1 MAL MYLK2 NFATC1 NSD2 PITX2 PLEC SLC23A1 SLC37A4 TNFRSF19 UCP3 UGT1A1 UGT1A3 UGT1A6
Column: v1.xml-Table_2-Unnamed_0

Paper: PMC5584610
